Gene lists read by software from the paper's tables and supplementary files (Rummagene). Names were converted to human gene symbols, whatever the organism studied; row order is not kept.

Genes (189): STX10, SERPINB10, MBD5, PIK3CA, CALCB, KRT73, DZANK1, COA4, TMEM39A, ENC1, ATP1B1, SLC25A36, FGF14, MYH11, PDK1, TNIK, MAP3K12, PPY, ADRB2, TBC1D5, NR2C2, NADSYN1, ADAMTS7, ACKR3, SFRP4, COX8A, DKKL1, LENG9, SRSF4, PNPO, NTN4, KIAA1549L, STK32A, UBA52, SLC1A3, DPF3, EVA1B, RFWD3, P2RY4, CNOT7, SLC22A3, PLOD2, GAS2, ACIN1, PRKD2, PEX3, SCN1A, MTSS1, ZCCHC17, LARP1B, PGK2, LRPAP1, NF2, LMCD1, RGS17, NDUFB9, AKR1E2, SLC37A4, NEFM, PEX13, PDK4, MYLK3, ZNF593, TEAD4, CHST3, CLVS1, MYLK, RBM18, HEATR6, CPA3, KCNAB2, KRCC1, MRPS2, SUPT3H, NR3C1, GPC1, NLRP14, NME2, FOXL2NB, NUP93, BOC, FABP1, ALKBH5, SATB1, SNRPF, RIMS3, SLC35C1, TXLNA, SNRPD1, HCAR1, EIF2AK1, SNRPB, PI4K2A, EIF2S1, TMEM203, LSM4, KCNK3, NAGA, CD93, FCGR3B, MSTN, DAAM2, KRT15, CDK2AP1, FAM131B, ITPKC, KCNQ1, PRKG1, PHYHIP, IPPK, FGFBP1, STOM, KDR, PFKP, TEX38, OBSCN, GDF5, SNTG1, BLOC1S1, IHO1, ASB2, CD163L1, FANCC, MDH1, MAP2K1, GNE, ZNF681, BET1, ACTRT1, YIPF1, SNRPB2, TRPC5, FAM13B, HPR, CRNKL1, COXFA4L2, FANCL, KCNH3, RBIS, CAPS, MEX3C, ATG13, ZNF189, SLC35B3, ZFYVE16, STAT2, ANXA5, GABRA5, SLC1A4, CLINT1, HSF2BP, H3C10, GMIP, MYOM1, CLDN7, DNAAF2, SLCO1A2, KRT6A, HILPDA, SLC25A19, CSPG5, REEP2, P2RX5, IMP3, FXR2, IL13RA1, DHX38, SCRN1, FANCF, C1orf210, HAPLN1, MAP1A, CA7, CETN1, SLC6A1, FGF7, MRPS10, COX6B1, MLLT3, KIAA0232, DUSP22, TREM1, CHAF1B, MS4A4A, SMURF1, ALPK1, NTHL1, C5, TMEM39B
Column: NIHMS323367-supplement-7.xls-Coloc_confirmation_results_tabl-Gene_Symbol; NIHMS323367-supplement-11.xls-Cell_Death_results_table_update-Gene_Symbol; NIHMS323367-supplement-12.xls-mito_results_table_updated-Gene_Symbol; NIHMS323367-supplement-8.xls-Supplementary_Table_6_new-Gene_Symbol; NIHMS323367-supplement-13.xls-gene_confirmation_hits_updated-Gene_Symbol
Caption: Selective SIN autophagy (virophagy) promotes the survival of SIN-infected cells**6**

Genes (90): ACBD3, ADCY7, ABCB9, ACVR1B, ATXN7L1, ADCY6, CLOCK, AJAP1, ABCC1, ABCG4, FAM117B, ABCE1, AK2, ABCA1, APOLD1, EFNA3, RIMS4, LMTK1, ADCY1, ASIC2, ABLIM3, EFHD2, BCL11B, ADAM17, RBFOX1, ADAMTSL3, AP2B1, ABI2, AFF3, ARID5B, ACSL4, AASDHPPT, ABHD3, SHANK3, BCORL1, ACVR1, ACVR2B, DYRK2, BIVM, ZFP36, ANKRD13C, ALG9, TMEM237, ABHD2, ACOX1, KDM1B, ABCF2, ABL2, ABCC4, ACSL3, ACSL6, ABCA2, ABCB10, ADAT2, ACTR5, ABHD13, AADAT, NCEH1, ANKRD52, CCM2L, ACSL1, CACFD1, ABHD8, MTSS2, ACLY, ADAMTS5, ANKRD23, ANKRD27, ABAT, ABI1, ADAMTS3, ADCY3, ACADL, ADAMTS6, AEBP2, AP3M1, ADAM11, ADIPOR2, ACVR1C, AAMP, AAK1, AGO2, KANK2, ANK2, ACADSB, ADIPOR1, BCL2L2, ABCA4, ABCC5, PALM2AKAP2
Column: NIHMS323367-supplement-9.xls-miRNA_target-X1
Caption: more positive siRNAs (confirmed hits); Green, genes with <2 positive siRNAs. See Supplementary Tables 2–**8**

Genes (106): IRS1, ASIC1, ANKRD13C, ABCC5, ACSS2, ACTN1, ANKRD49, BMP8B, ADCY6, ADAM19, ABCE1, ZC3H4, BAZ2A, ABR, BHLHE41, ADAM11, ADD3, ADORA2A, AP3D1, ACTG1, ATP8A1, ABHD13, EMSY, PALM2AKAP2, ADO, ANKRD11, ABLIM3, ABCA12, CALN1, ABL2, ARID1A, ACVR1, ABI1, ABCA1, ABCD1, ACO2, RBM24, ARHGEF6, ALKBH1, BNC1, ABI2, BCL2L11, ABHD2, ANGPT2, PEX5, AFF3, ABCC4, SZRD1, LUC7L3, BCL11B, HIPK3, ARC, ELFN2, ACAN, ADAMTS5, AUTS2, AJAP1, AHSG, ADAMTS3, ACVR2A, ATP1B1, ACSL4, ADAM10, ABCB9, ALX1, ANKRD17, AFF4, CUL5, AFM, ARFGEF1, ACVR1B, AMIGO1, ABCG1, CAPZA2, ABCG4, ACVR1C, ADAMTS6, APOBEC4, ADAMTSL1, ACVR2B, ACOX1, AMMECR1, ACTR1A, ABAT, AK2, INPPL1, BACH2, MTSS2, CASK, ADRA2B, ACACA, ACBD4, CHPF, AAK1, ARGLU1, ABI3BP, ATP13A2, ALCAM, ANKRD52, APPL1, BTRC, ARHGEF12, ARID2, AARS2, AFAP1L2, ATP1A2
Column: NIHMS323367-supplement-9.xls-miRNA_target-X2
Caption: more positive siRNAs (confirmed hits); Green, genes with <2 positive siRNAs. See Supplementary Tables 2–**8**

Genes (117): ARID2, ACVR1, BCLAF1, FAM117B, BCL2L15, BCL11A, SOWAHC, ADAMTSL3, ADCY2, ANKHD1, AP3M2, ATP8B1, ANTXR2, SOWAHB, AFF4, ACVR1B, AIFM2, BEND4, ABCA1, GRK2, ADRA2B, ABL2, ACTN4, ADAMTS4, CDIN1, ACTR3B, ACVR2B, ATP7A, ACBD5, COL4A4, ABHD3, ATP1B1, ACACA, AMOTL2, AP3B1, AKAP9, ATXN7L3, ADAMTS5, FBXL18, BRWD1, ATP11C, ACSL6, ANK1, ACVR1C, ARHGAP26, BCL6, ANKRD17, ACSL1, LUC7L3, AGRN, AGTR2, ARHGEF7, ADAT2, ARPC1B, AHCYL2, AMPH, AFF2, BCL2L14, AP2M1, ANKRD12, SCRT1, AMD1, AMMECR1L, AK2, BAIAP2, AGPAT3, COL2A1, ASXL2, ACP2, ARID1A, ABI2, PLPP3, ACOT12, AMER1, DNAJC30, ADD3, KIAA1549L, BCL7A, ABCB10, AJAP1, AFF1, ANKFY1, LRP6, ABCC1, AKIP1, DIAPH2, ATP6V1C1, CDC42BPA, STRADB, ATRNL1, CLDN11, SPEM2, HAPSTR1, ABLIM1, ADCY9, AEBP2, ADCY6, ADAMTS6, ARHGEF12, ACIN1, ACTR2, ACTC1, ADAM22, CDK19, AIFM3, AGTRAP, ACTR10, TMEM237, ANKRD52, CAB39, AQP2, AGPAT5, CCL22, ABHD4, ADNP, ATP8A1, BTG2
Column: NIHMS323367-supplement-9.xls-miRNA_target-X3
Caption: more positive siRNAs (confirmed hits); Green, genes with <2 positive siRNAs. See Supplementary Tables 2–**8**

Genes (123): AMPD3, IRF2BP2, AK2, APC, AHCYL2, FAM219A, PALM2AKAP2, ADAMTS14, ACSL3, SMIM7, ASB8, ABCC10, CISD2, CLOCK, APPBP2, ATP10B, AGRN, ARID1B, BAHCC1, B3GNT5, ARL4C, AKT1S1, ARHGAP26, ARID2, GID4, BCL2L2, EDEM3, AMOT, AKAP13, ACBD5, ATAD1, ANKFY1, AKAP12, PXYLP1, ADAMTS5, ADAMTSL1, BAGE3, ADCY9, ARL5A, ADAM10, ACTR10, APAF1, PCDH7, ADARB1, ADRA2B, ATP2B3, ADCY6, AGPAT1, BCL11A, CYP26B1, ANK1, ASIC1, ANKRD45, AMMECR1, ADO, ARHGAP19, LDLRAD4, PRKCB, ALCAM, ATP6V1A, ACVR2B, ADAM12, ABL2, ANKRD52, ADRA1B, ABHD5, ARHGEF15, ARFIP2, CPED1, TCEANC2, BTF3L4, ARPP19, ARHGEF17, ADM, BECN1, ADAM11, ATXN7L1, ANKRD50, ADAM19, ANKH, CDKN2D, CX3CL1, CALN1, ATG9A, ACTR1A, CHD9, ACVR1B, ARHGEF12, ATXN7L3, EPHA7, ADCYAP1, ARCN1, ACTR2, CDON, CHD3, CHST2, ACVR1C, ATAT1, LIN7C, ADCY1, PIANP, ADAMTS3, CDV3, AP3M1, ACACA, ABTB2, AJAP1, ADD3, AEBP2, ALKBH5, BRSK1, ADAR, ACSL4, ARID4A, CD200, FSTL4, FOXO1, ACVR2A, CARNMT1, ASPN, ANGPTL2, AKAP6, ADAM9
Column: NIHMS323367-supplement-9.xls-miRNA_target-X4
Caption: more positive siRNAs (confirmed hits); Green, genes with <2 positive siRNAs. See Supplementary Tables 2–**8**

Genes (123): ANKH, C20orf204, CBL, ANKRD13C, ATF7, PRRC2C, ANKRD52, ACSL4, AEBP2, AFF2, ALK, DMPK, ADM, CALM3, MB21D2, AKAP6, ANKRD50, ARHGAP24, BLCAP, COPS7A, BCL9L, ARL5B, ARK2C, ACACA, FBXO33, ARRDC3, BTG3, GRK3, ANKIB1, AHR, ADCY3, TMEM121B, IRF2BPL, ARID1A, ARHGAP21, BDNF, BAHD1, ERCC6L2, ATPAF1, ADAMTSL3, ARMC1, TMEM260, DHDDS, ACOT7, ARPP19, CIT, AHI1, CARNMT1, ACVR1C, ANKRD23, PXYLP1, ARHGEF11, ATP2B2, ADD1, ADPRS, BCL2L1, ADGRB1, ANKS1A, AFF1, ADAM10, AGBL5, ADAM12, ARL4C, ARHGEF17, CELF2, ACADVL, ADARB1, AXL, ACVR2B, ANKFY1, ANK1, ACVR1, CD63, BRD3, BNC2, CHD2, AGO2, ADCY7, ARFIP2, CSNK1G2, INO80E, AKAP7, ADAMTS9, ASB8, MAP3K2, ADAMTS10, APC, JARID2, C8orf58, ALS2, AQP4, AP1G2, ATP10D, ATXN7L1, ALDH4A1, ARNT, AKAP11, ANKRD12, EDN1, ADCY1, C1orf115, ADAMTS6, ATP6V0A1, ARID1B, ATP8B1, CLTC, AHCY, ADAMTS5, C3orf70, CREBZF, AQP1, NCS1, HECTD4, AMPD2, TMEM263, ADAM19, AKAP1, ACVR1B, IGF2BP1, SAMD4B, ARMCX3, CELF6, ABL2
Column: NIHMS323367-supplement-9.xls-miRNA_target-X5
Caption: more positive siRNAs (confirmed hits); Green, genes with <2 positive siRNAs. See Supplementary Tables 2–**8**

Genes (125): AQP4, AP3M1, BACH1, AMMECR1, BMPR2, ASTN1, ACAN, ARHGAP28, ANP32A, ACVR1C, CKAP2, ATG9B, ARID2, ACOX1, ARHGEF12, ASPHD2, ANKRD12, DTD2, FAM222B, AGPAT3, AP2B1, MTOR, KANSL1L, ADNP, BTN3A2, ADAM12, ANKRD52, AMBRA1, ADAM19, SAMTOR, AFTPH, BACH2, ADAMTS3, AKAP6, TSC1, CNR1, C2CD2, CPEB3, BSN, ANKRD6, ANKIB1, ASH1L, TMEM260, AGO1, PALM2AKAP2, ATXN7L1, TNRC6B, CDIP1, ASB8, CLMP, BAP1, PRRC2B, ADARB2, AMFR, BMF, CHD2, CCND2, PRRC2C, BTBD7, CDK6, ALS2, BRWD1, FIGNL2, ATP5PB, DLGAP1, ARL15, ALG9, ADCY9, ACTR1A, DYRK1A, ADAMTS17, ADAMTS9, MYLIP, ZNF219, CD9, DCLK1, EFNA3, ACP3, ARHGEF2, CD47, ANKFY1, ATXN7L3, AFF1, GGT7, ATF3, BCORL1, ADAMTSL2, ADAMTS6, CUX2, APC, AFF2, ACVR2B, ANK1, ADAM9, AGRP, AGGF1, BAHD1, GIT1, ASXL1, ARNT, WBP1L, AXIN2, ADCY6, SPTSSA, NACC1, AGAP2, BCL11B, ATP5MC3, ATP2B2, ARHGAP19, LARP1, COL12A1, ARHGAP24, CSNK1G1, ARIH2, ATP2B1, ATG16L1, ENKD1, GRK3, BRD3, AFF3, CBL, AFF4, CEP170, CHD3
Column: NIHMS323367-supplement-9.xls-miRNA_target-X6
Caption: more positive siRNAs (confirmed hits); Green, genes with <2 positive siRNAs. See Supplementary Tables 2–**8**

Genes (132): NCBP3, BMP7, BTBD7, ATP5MC3, FOXP2, ANGPTL1, BRWD1, ARHGAP18, ATXN7L3, BNC2, AP4E1, ADRA2B, KIF5C, EIF4G2, CIC, DCP1A, CDK6, ALDH5A1, CHIC2, LRCH4, ATXN1, CHD2, ADGRB2, ARF3, TCEANC2, GNAZ, ATXN2L, ARNT, ATOH8, CANX, CDV3, TASOR, BMI1, JAZF1, ATP2B4, ATP1B1, APOBEC2, ADORA1, RPRD1B, AMMECR1, CCDC6, BACH2, ATP2C1, ASH1L, EIF4B, ACVR1B, BASP1, CTDSP2, ATP10A, PALM2AKAP2, AKAP12, FLOT2, CALU, MYRF, GJC1, CPEB1, ARMCX2, BTBD3, ANP32B, ARFGAP2, DHX15, COL26A1, KIAA1549L, ANK3, ADCY2, ANKS6, YWHAZ, INSYN2A, CLSTN1, AKAP13, AFF2, BCORL1, BAG1, BCL2L1, AP1S3, ALG9, AKAP7, SZRD1, CDK13, ANKRD50, ARID5B, TMEM248, ADCY1, CDIP1, BSN, ARPP21, ASXL2, FZD5, BCL2L2, ADAMTS17, APPBP2, BCAT1, ADPGK, ADAMTSL1, TYW5, AFF1, CALCRL, ADCY6, ADAMTS18, ACTN4, FKBP5, CPD, FAM117B, COPS7B, AK2, ADIPOR2, ACTR1A, ARHGEF15, ATAD5, AKIP1, ATP11B, ANKRD13C, CREBZF, BCL11A, APLP2, CRISPLD1, BMP3, ADCY9, AFF4, CS, NEGR1, ACVR1C, ARF1, AFTPH, ARMCX3, CHD6, ANK2, ATP2B3, ARHGAP1, CNGB3, APPL2, ANKRD17
Column: NIHMS323367-supplement-9.xls-miRNA_target-X7
Caption: more positive siRNAs (confirmed hits); Green, genes with <2 positive siRNAs. See Supplementary Tables 2–**8**

Genes (129): ATXN7L3, NUFIP2, NCBP3, TMEM229B, SERTM1, CACNA1C, MIDN, BCL2L11, KLHL18, CAPRIN2, AKAP6, CEP57L1, BAHCC1, CLDN8, BMP3, DIRAS2, ATXN1, ARHGAP29, CAPN6, CNOT2, EPB41L1, ANKRD46, ADRB1, AMOT, FZD8, CPEB4, FRYL, ELMO2, ARHGEF11, ADAM11, BRPF1, CREBZF, ERC2, BCL2L1, KIAA1549L, BTBD7, APAF1, KCTD10, ATP13A1, MTCL2, CHIC1, ACER2, CACNB2, ADCY1, BMP7, CCDC178, CHRNA2, C1orf21, CELF2, ANKIB1, ADCY6, FAM222B, EPAS1, C1orf116, CCDC93, AZIN1, DLX5, AFF3, GDF6, RHNO1, COX14, CTDSPL, ADRA1B, ARSJ, ANKRD11, FBXL5, GON4L, CARF, CENPP, ARHGEF39, APLP2, AKIRIN2, CUL3, ARL1, ACVR2B, CCDC97, CHL1, ANKRD50, CLDN22, ARHGAP19, CCAR1, ADAMTS18, DYRK1A, AP3D1, BCR, CNOT4, CNTNAP2, C2CD2L, AFAP1L2, AKAP13, ARHGAP24, ANKRD52, ARHGEF6, FUBP3, ATP8B2, ITGAV, MIDEAS, ARPC5, ATPAF1, ADD3, CPEB2, ATXN7L1, CR1, AMMECR1, CAMK2G, BCL11B, AFF4, BACE1, ARHGAP10, BACH1, ATP6V1C2, ACVR2A, ADAMTS19, ADAT2, ANK3, FOXG1, ATP7A, BAZ1B, APP, GLIPR2, C14orf119, ALDH1A3, ADCYAP1, BMPR2, ADM, ARHGAP26, ARIH2, MACIR, APBA3
Column: NIHMS323367-supplement-9.xls-miRNA_target-X8
Caption: more positive siRNAs (confirmed hits); Green, genes with <2 positive siRNAs. See Supplementary Tables 2–**8**

Genes (129): LIF, GRID1, SMCO4, FZD5, BDNF, CASP2, CREBBP, STRADB, CDON, KATNBL1, CAPRIN1, KIAA1549L, NACC1, ANKRD13C, CASK, ATMIN, ADO, BTBD7, CRISPLD1, DGKI, AGPAT3, CLASP1, BCAT1, BBC3, CPEB2, ARK2N, BMP1, AP1S3, CALCR, DDX17, AEBP2, ARHGEF18, FOXP4, ADCY2, BCL11A, ASF1A, ACVR2B, APPBP2, CDIN1, PALM2AKAP2, ADRA2A, CBL, GRIK3, DIRAS2, HOXA1, ARB2A, ARID2, ATRN, GUCD1, CIT, BOLL, ALS2, APBA2, ERGIC3, ARHGEF12, BRCA1, AKNA, FLRT2, BNIP5, ARHGEF3, CABLES1, ARHGEF9, AKAP1, ADAM19, COPS2, ARCN1, CTSB, ADIPOR2, FAT2, AFF4, CCDC82, LHX6, BMPR2, EPB41, CRK, C1orf21, ARHGAP12, CD320, ARL15, LUC7L3, ARFIP2, PDE11A, BAAT, CELF1, ALPK3, ARL5A, ANKRD52, BARX1, CLDN8, BCL7A, AFF2, KCNMA1, ANKRD12, AMOTL2, KIAA0930, DCC, C17orf58, APOLD1, PELI3, CBFB, TRMT1L, CRIM1, SRSF10, AFF1, ARPP19, BHLHE22, BAZ2B, CYLD, AZIN1, HOMER2, CNOT2, ADD1, ATP8A1, ATP11A, AHNAK, BACH1, RPRD1B, ADAMTS5, ARL4A, CASZ1, CALM1, FOXO1, EDARADD, ATP6V0A2, APLNR, GLIPR2, GID8, ATAT1, AUP1
Column: NIHMS323367-supplement-9.xls-miRNA_target-X9
Caption: more positive siRNAs (confirmed hits); Green, genes with <2 positive siRNAs. See Supplementary Tables 2–**8**

Genes (134): ATG14, ARX, ANKIB1, ANP32E, FAM222B, STRADB, CLSTN1, FBXO30, CBX4, PHOX2B, ATP1B1, ARID5B, CBL, PROSER1, FAM199X, ARMCX3, ANKRD13C, BTK, ARFGEF1, BAZ2A, KCTD20, CTNND1, BNC2, ANKRD28, CUX2, SAMTOR, ARHGAP27, ADCY2, C9orf40, CBX6, GTF2I, ANKRD52, PHAF1, BCL6, APPBP2, DIAPH2, AFF4, ATXN7L2, DNAJB2, BCL11A, CSNK1G1, AHCYL1, AHR, ARHGEF12, E2F1, CDC42SE1, EDEM3, BCAP29, PARPBP, IRF2BPL, CRKL, AZI2, BCAT1, ARMC1, ARF3, ANAPC16, CEBPG, ANKRD13B, AP1B1, FOXN2, CPS1, EPC2, ARL8B, RTL10, AEBP2, CTDSPL2, BHLHE40, BMP8B, ARK2N, TMEM260, SOWAHA, ANKZF1, CDC27, PDE4D, ATXN7L3, ADAMTS18, ARID3B, CPOX, CDC42BPB, ATAT1, ASPH, DNAJB7, APPL2, FAT3, ATXN2L, LRP6, COPS7B, CNP, AKAP1, AHNAK, C6orf47, ARHGEF11, ADAMTS9, ESRRG, CDON, AP3M1, RAP1GAP2, MINDY3, DHDDS, CRACDL, BCORL1, PHETA2, ARHGEF9, APBB3, MYRF, HTR1D, PIANP, JAZF1, CBFB, NLGN2, CNST, CIMIP6, GAP43, BSDC1, ASH1L, FZD5, AFF1, AMMECR1, CNNM3, AFF2, EN2, GRK2, ADIPOR1, CADM4, FOXO1, CBX8, ARPP19, BLCAP, ICMT, ATF7IP2, AMD1, ANKRD13A, BTLA, COL4A1
Column: NIHMS323367-supplement-9.xls-miRNA_target-X10
Caption: more positive siRNAs (confirmed hits); Green, genes with <2 positive siRNAs. See Supplementary Tables 2–**8**

Genes (134): CDC25A, ANKRD12, CHRNA10, CYBB, ATP6V1A, COL1A1, MNMIP1, KLHL3, TMEM245, ALCAM, ANKRD34A, EPN2, AQP1, EN2, AKAP13, KCMF1, SPTSSA, LCOR, ARPP19, BHLHE22, BEND4, ATAT1, CPEB3, CLIC4, PTK7, ATP13A3, AKT1, BDNF, COPS7B, CAMK2N1, ELK1, CADM1, ENAH, B4GALT2, FAM131B, BNC2, C1orf21, TCEANC2, ARHGEF7, ATL3, CC2D1B, ARF6, KLF3, PEG10, CLCN4, ATG16L1, AHNAK, ATP1B4, CXCR5, NCBP3, BIRC6, BRWD1, GATAD2B, MBNL1, CDH11, AKAP7, FOXJ3, SYNM, COL5A1, CLMP, DNAJA4, SPRYD7, ANXA2, HAP1, CALML4, B3GAT1, C19orf47, EMID1, CELF2, DDX3X, CTNND2, BCL11B, ATXN1, CNIH3, API5, ADCY9, AP1S3, ONECUT2, ANKRD46, BAZ2A, ARID3B, SOWAHA, CEP170, FOXN3, BRPF3, INSIG1, AUTS2, AKAP1, FAM76A, BCL11A, CCDC32, COX11, AFAP1, ADAMTS5, KLHL17, BRD1, AP2B1, EBF3, RIPOR2, FAM222B, CNP, AMMECR1, AP3S1, FAM216B, GRK3, CRNKL1, ARHGEF5, BTBD3, ARHGEF18, DIPK2A, ANKRD52, ECT2, TTI2, ARID2, DNAAF6, CNTFR, TMEM266, ANTXR2, ARL2, GLS, IGF1R, AMOT, ATP13A4, AFF1, ARHGAP29, BCR, AGPAT4, BMPR2, AHRR, FOXO3, DMXL1, ARHGEF6, ATP6V1C1, GLIPR2
Column: NIHMS323367-supplement-9.xls-miRNA_target-X11
Caption: more positive siRNAs (confirmed hits); Green, genes with <2 positive siRNAs. See Supplementary Tables 2–**8**

Genes (131): CDC14B, GRID1, CHIC1, CPEB4, LDLRAD4, CLINT1, AP1S1, CYP26B1, ANGEL1, DYRK1A, CAMK2G, KIF24, AP3M2, HCN1, ARID3A, ARFIP2, FAM222B, APPL1, ALPK1, DCC, CAPN5, ARPC5L, CALCR, CNNM4, HAPSTR1, ATXN1, GIPC1, ALKBH5, AFTPH, FAM131B, COL5A1, DCX, ARID2, DORIP1, PRKCE, EDARADD, BACH1, CPEB2, SMDT1, DIAPH2, FBXO21, ELF2, MAPRE3, KDM1A, KLF6, MTMR3, PALM2AKAP2, ARB2A, BACH2, BAZ2A, TMEM260, CDKL2, ESCO1, BCAN, ATP8A1, ANKRD50, ARHGAP1, DNAAF9, CBFA2T2, KCMF1, COPS2, DGKI, ARK2N, MAP2K1, MIMS2, EPS15, KLF11, CSPP1, STRADB, ARID1B, OTP, CALU, EPAS1, AKIRIN1, ANKIB1, ARHGAP12, ELL2, CDV3, CALB1, BNC2, ARPC5, CHD9, SERTM1, INSR, BCL11B, ADNP2, GIGYF2, AKAP11, CS, BRWD3, HECA, BIRC6, ATP6V1A, BHLHE41, FAM219A, FAM168A, DHRS12, ARID3B, ASXL1, ARMC8, BRWD1, CELF6, ASB6, CACUL1, FBN1, C1orf21, DRP2, TCEANC2, SOWAHC, CCL22, ARAF, ERG28, CREB5, ARHGEF1, CA7, CREBZF, SLC35F6, ARID5B, AFAP1, CNOT2, ARHGEF6, CSF1, CPLX2, GABPA, H3-3B, HECTD4, FRAT1, ADAMTSL3, ARSJ, ALAD, ANKRD13C
Column: NIHMS323367-supplement-9.xls-miRNA_target-X12
Caption: more positive siRNAs (confirmed hits); Green, genes with <2 positive siRNAs. See Supplementary Tables 2–**8**

Genes (126): NAB1, PHAF1, ETV6, CAMK2D, CORO7, CDAN1, KATNAL1, CCDC178, GPD1, CAMK4, BTRC, CACNA2D2, GPR158, REV1, CDR2L, BAZ2A, FBXL2, BAG2, NFIB, LMX1A, CBL, EIF2S2, ETS1, CSNK1G1, ARNT, PTCH1, FBXO33, CALM1, ARID1A, ANKRD12, FAM174B, ATP8A1, ALX4, PPP3CA, AKT3, AKAP13, ARID3B, LRRC15, HDAC4, ANGPTL2, EHF, SZRD1, KHNYN, CNOT6, ADRB2, CCN1, ATRN, TLN1, ASH1L, CBX4, AKT2, NACC2, HIPK2, ARL15, AFF1, FAM168B, BACH2, ARMC1, GADD45G, FAM91A1, AGPAT1, ARHGAP5, CLTC, ECE1, DNMT1, BNC2, C22orf15, TCEANC2, DNAJC21, ATP6V1A, ALCAM, ARID2, BAZ2B, CHD5, AQP11, CD276, HNRNPU, CRIM1, ANK2, C6orf89, EBF4, APAF1, BTBD3, YBX3, CTCF, NKAPD1, CNIH2, APMAP, ARRDC4, CTNND2, BHLHE22, CCSAP, ARHGAP26, DDX3X, ATP13A3, F3, MIDEAS, ATXN1, FAM222B, ARVCF, TLE5, ARID5B, CDC42EP4, CCNL2, GAL3ST3, ADGRL1, DNAJB12, TMEM229B, COL5A2, CDX2, B4GALT5, BDNF, HYCC2, APPBP2, FOXJ3, BTG3, CACNA1C, MSI1, APC2, MAGI2, ARHGDIA, CLYBL, INTS15, BMPER, CUX2, ATRX
Column: NIHMS323367-supplement-9.xls-miRNA_target-X13
Caption: more positive siRNAs (confirmed hits); Green, genes with <2 positive siRNAs. See Supplementary Tables 2–**8**

Genes (131): BET1, DICER1, RNF139, ARSB, ARL6IP6, IGF2BP1, FBXL7, ANKRD13C, CNOT10, IGF1R, ELAVL2, CREB5, ZNF217, IGFBP5, HNRNPA3, CNOT6, ALX4, BHLHE41, ATP11B, RAVER2, ATP6V1C1, DLG2, GPC4, BCL2L11, CD93, BRCA1, BAZ2B, LRRTM2, GRIK5, ASB1, ASH1L, EFNB1, BTBD9, KCNC1, DDX6, ARID1B, EEF2K, RTL10, EPN2, CPEB4, NDST1, MAGI2, PRRC2C, ATP6V1B2, SAMD12, CLTB, SERBP1, EVI5, CAPRIN1, CASK, C2CD2L, CTNNBIP1, CBFA2T3, FZD3, DNAJA4, ARL2BP, EPB41, CCDC43, TMEM237, EDAR, FGF18, SPMIP4, EBF1, ATG4D, EDA, ARHGAP29, CNTNAP5, ARHGAP21, GUCA1B, CTNND1, CCM2L, FBXO41, AGPAT5, BANP, AMFR, C6orf136, SIMC1, EEIG1, NAV3, ARHGAP20, CDK19, CNTN4, TMEM245, CCL22, GSTCD, ARK2N, ETS1, AFF2, ADGRB3, C3orf62, C19orf47, AMOT, SINHCAF, ALG9, CILP, CEP350, MGAT3, AFF4, ANKRD55, CLCN4, ILK, FAM216B, CHD7, DPF2, PRR15L, CASC3, BCL11B, PGCKA1, BAZ2A, MCMBP, SZRD1, MEX3B, APPL1, CACUL1, DDX3X, AXL, ARRDC4, LONRF2, ARHGEF12, AK3, BAGE3, ATG9A, ARF6, CACNG2, NGFR, C21orf91, MIMS2, CALCR, CSMD1, KCNJ10, ASB15
Column: NIHMS323367-supplement-9.xls-miRNA_target-X14
Caption: more positive siRNAs (confirmed hits); Green, genes with <2 positive siRNAs. See Supplementary Tables 2–**8**

Genes (135): BRPF3, ASCL1, MAPRE1, CCL16, ANKRD28, HNRNPA1, ANKRD50, ARFIP1, INTS2, BCL11B, AGBL2, MCMBP, ATP6V1C2, CEMIP, CACNA1C, SLC44A1, HNRNPF, EFNB3, FBXL16, FOXO4, ARX, ENAH, RCC2, CBLL1, RPS29, CAPN6, BCL2L2, GRIN3A, BNIP3L, INSYN2A, CNNM1, CREBRF, CALM2, H3-3B, FAT2, ATP8A1, CLDN8, CBX2, CTNND2, CBFA2T2, FAM120C, INIP, ENTPD1, DNAAF9, EIF4E, ASH1L, CNOT1, AGPAT3, DBT, CARF, ARHGAP24, IGSF22, CREBBP, BCAT1, CUL3, ARHGEF3, DLG2, NFAT5, CPA4, KIAA1549, ATOH8, CLIP3, AXIN1, MTMR6, AMOT, FAM107B, DHCR24, ANP32E, SERF2, CNOT6L, MAEA, CDC42BPA, CREBZF, ERG, ALPL, AKAP6, BLMH, ATXN7L1, AHRR, DLG1, PARVA, CELSR3, FLRT3, B3GALT2, ELAVL1, CPLX2, BAIAP2, CELSR2, SUCO, FGD1, ATP8B2, MPC1, ANKFY1, FSTL4, ARHGEF17, ABHD17B, NPR3, BTBD7, BLCAP, ATP1B2, DHX15, SPTSSA, EFNB2, ARHGEF15, CFAP418, ELK1, TMEM245, CALM1, CEBPG, FHDC1, MRGBP, POU4F1, GGA2, HIC2, CD69, COX8A, DUOX1, CAMK2N1, ARID4B, CRK, ATP2C1, C2CD2L, EFCC1, LSM12, FAM222B, BCL9L, ELAVL3, INO80, CAPRIN1, CAST, BCL11A, ATP2B4, ATP6V1B2, ANKRD13B, SCML4
Column: NIHMS323367-supplement-9.xls-miRNA_target-X15
Caption: more positive siRNAs (confirmed hits); Green, genes with <2 positive siRNAs. See Supplementary Tables 2–**8**

Genes (133): SMAD3, ELK1, CUL3, ARL3, AXIN2, DTD2, ATP8B2, CLYBL, KSR1, SMARCA5, AMOTL2, ATP13A3, DGCR8, EPN2, FAM117B, MIA2, ARHGAP26, DICER1, LIN28A, LIN28B, ANKRD13C, HAP1, PDE11A, FAXC, BOLL, CDK6, NEGR1, ANKRD52, BMPR2, CNOT6L, LURAP1L, CPT1A, CCDC6, ARID3A, HM13, ARHGAP1, PGAP4, AK2, FOXK2, GABRB2, ATP10B, MAPRE1, FNIP1, MACIR, CAMTA1, COPS2, DPYSL2, APCDD1, DLL1, FUBP3, BARX2, BICDL1, BTG2, CACNA1I, IRX2, FAT3, BMI1, CRMP1, CAPRIN1, ARK2N, RALGAPB, BEND4, JARID2, ATP9A, BCL9, KDM1B, HES5, DLX3, ATP6V1E1, EIF4E3, FLNC, ARHGEF7, FGFRL1, CYFIP2, PRKCG, CDK8, CELSR2, FAM193A, ATP10D, ANKIB1, GABARAP, BAZ2A, EPB41L4B, BACE1, C1orf52, TMEM209, CEP57L1, BCL2L2, CC2D1A, EPDR1, KCNK5, FIGNL2, E2F1, ATP6V0A2, DUSP2, PPFIA1, BACH2, AHCYL2, NF2, RNF139, CDK2AP1, HYCC1, ANK1, ARB2A, ATXN1, CALM1, CSNK1G1, SATB2, CIC, MAGIX, CCDC88A, CHSY3, TMEM237, CHTOP, KLF12, ERAP1, BMPR1B, CNBP, CDC42, CBL, FGF11, FAM53B, BMP2K, DORIP1, ARID3B, CAV1, ATP6AP2, CASC3, GALNT7, CRLF3, GOT2, BRMS1L, AGPAT5
Column: NIHMS323367-supplement-9.xls-miRNA_target-X16
Caption: more positive siRNAs (confirmed hits); Green, genes with <2 positive siRNAs. See Supplementary Tables 2–**8**

Genes (126): DLX1, TENM1, CADPS2, FRMD4A, BCLAF1, TSTD2, AVIL, BTBD7, BMP3, ETS1, ENTPD1, CHD9, KDM7A, SP2, ELFN2, EEF1A1, ANKRD7, BRWD1, TCIM, BRD4, IKZF1, RAN, ESR1, TRIB2, CD47, FAM135B, HELZ, CALCR, CNNM1, ATP13A3, DCUN1D4, C2CD2, BAHD1, FHDC1, CDK5R1, CDH3, GNB1, CUL2, CAST, CERS6, ARHGAP19, HAS3, APBB2, ZBTB20, AHNAK2, KRT1, ARPP19, CALM3, SPTSSA, ATP2B1, CACNA1C, CBX1, SP7, ANKRD13C, ETF1, FBN1, CSNK1G3, JOSD1, CACNA2D2, CCNJ, BCL2L11, FOSL2, ERCC6L2, BACE1, ARFIP1, PDLIM2, GFRA2, CBL, CHFR, AXIN1, POFUT3, FAM229B, GLI2, NFASC, ARID2, DIO2, EPS15, DICER1, ANKRD49, CDC42EP3, SLC12A5, ARL5B, DCUN1D3, GSG1L, BIRC6, TMEM237, HIGD1A, RIMKLA, LENG9, MOSPD1, ARL4D, ATXN7L3, BPNT1, ATP2B4, ARHGAP12, CPSF2, AGAP1, INSIG2, FCHSD2, CYCS, BACH2, BAZ2A, AKAP6, ERBB4, GJC1, CGN, COL4A4, ANKRD12, MAP2K4, CCDC85B, BDNF, COTL1, IRF2BPL, PUM1, BZW1, BRSK2, CHD7, CREB5, CLDN8, CLASP2, ANKH, ARHGAP28, NOVA1, GMFB, MLLT1, DCBLD2
Column: NIHMS323367-supplement-9.xls-miRNA_target-X17
Caption: more positive siRNAs (confirmed hits); Green, genes with <2 positive siRNAs. See Supplementary Tables 2–**8**

Genes (133): NFIB, CSK, WBP1L, GPR61, JPH1, CACNA1C, ANP32E, CPEB2, CCDC71, TMEM248, ATP5MC3, BAZ2B, CHMP2B, BCL2L13, COL19A1, ANKRD52, MRPS25, LRRC59, CCNK, DHDDS, EN2, BDP1, CACNB2, CARF, ARHGAP5, FLRT2, AMMECR1L, SNRNP48, POPDC1, DDX3X, ANKRD12, BCL2L1, CHRDL1, FURIN, CAMTA1, FBXO41, CSRNP1, CNN3, CBL, FKBP5, KDM7A, OTUD4, DENND4C, DLGAP4, SMARCD1, GRSF1, PRRC2C, GNAI2, ATRN, GLIS3, CLCN5, KLF13, DCBLD2, CFL2, CACNA2D2, EYA3, HAPSTR1, JUN, CNTN4, FBXO33, ARID3B, DAAM2, ARHGEF6, BNC2, CCDC6, MINK1, ANKRD50, CELF2, CACNB1, ANKRD28, ARPC5, N4BP1, IKZF2, PLEKHH2, BHLHE41, ERRFI1, CACNA1G, DPY19L1, STRADB, APP, MAP1A, ATXN7L2, NPAS4, MEF2D, BTG1, ARRDC3, FAM43B, DDX54, CBFA2T3, ETS1, NACC2, NNAT, CLSTN1, LDLRAD4, BMF, BAP1, CHIC1, CTNND1, ITPRID2, CDC42BPA, ANKRD29, EP300, FRK, ZZEF1, IER5, RBFOX2, ARRDC4, DOCK1, CAMK2G, ARHGAP1, SMCO4, JCAD, C2CD2, QTMAN, GLCE, JUP, SPRY3, DEPDC1B, CCNL1, RAPGEF2, BMP2, DYRK1A, BSN, ETF1, MLXIP, MECOM, BAZ2A, CHD7, CHAF1A, CDK8, GRAMD4, ATXN1, HNRNPC
Column: NIHMS323367-supplement-9.xls-miRNA_target-X18
Caption: more positive siRNAs (confirmed hits); Green, genes with <2 positive siRNAs. See Supplementary Tables 2–**8**

Genes (133): B4GALT1, DCAKD, ARL4A, TIGAR, ANKRD50, CHRNA3, CAPRIN1, CCDC186, ATP6V1A, DCTN5, WIZ, ARHGEF7, FOXJ3, STYX, NSL1, CAMK2D, BCL2L13, BRPF3, BNIP2, ANGEL2, EPB41L3, CLIC4, ARHGAP12, RYBP, DNAJB12, CNTFR, CDKN1C, LAMP5, CAMK2G, CLDN18, IPO5, KLHL28, RNF43, PHF20L1, SMIM8, CHST3, MRTFB, FOXO1, CADM2, SRRM4, CALB1, OSBPL11, DCP1A, DCP2, SPTSSA, H3-3B, HAO1, ATXN7L1, CD164L2, BIRC6, BIN3, CPOX, KCNA1, BHLHE40, TMEM229B, EBF3, PBX2, ARHGEF10, CCDC88A, GNAI3, ATRX, DMD, MBD6, MYO10, EVI5, ATP8A1, DBT, FBXO33, ANTXR2, NKIRAS2, EN2, HIF3A, PLEKHH3, IGF2R, CLTCL1, LRRFIP1, CREBZF, CEBPA, IRAG1, BMF, BRWD1, H2AX, CHD7, CLIP2, COPS7B, WBP1L, DGKG, ADGRB3, BCL11B, IRF2, BTG2, AMMECR1, CALCR, CAMTA1, MOB1B, TMEM121B, HMGN2, BTLA, AMOT, DSCAML1, ZNF609, CAMK2N1, C2orf69, CNOT8, FOXM1, H3-3A, GPD2, RETREG3, CD59, DHX15, DPYSL3, ARHGEF12, AMER1, ELAVL2, SOWAHC, ESYT2, ANKRD52, BCORL1, B3GALT2, BEND4, SAMTOR, COL24A1, G3BP2, RIMBP2, FLT3, ACER2, ABHD17B, ARHGEF3, COL6A3, NDST1, FRS3, HHEX, CBX7
Column: NIHMS323367-supplement-9.xls-miRNA_target-X19
Caption: more positive siRNAs (confirmed hits); Green, genes with <2 positive siRNAs. See Supplementary Tables 2–**8**

Genes (130): FSCN1, B3GAT3, CDK14, GTF2E1, CNRIP1, MN1, BEND4, AP1S2, BAZ2A, DPY19L4, DCP2, NUP153, CRY2, JAM3, CNP, CPED1, KAT7, DISP2, LPP, PSMD3, KCNJ11, GPRC5B, CHD4, BRD4, SRSF10, FAM222A, MIDEAS, DLX3, HDGF, BTF3, CDKN1A, CD72, C2CD2, SUSD6, CACUL1, MRPS16, ANKRD52, LARP4B, PCGF3, F13A1, ANLN, NUFIP2, BMAL1, CHL1, KIAA1549L, AMOT, DGKI, CCDC117, ARHGEF18, DDAH1, COPG1, B4GALT2, CAPN5, FMNL2, HLF, COL4A1, DYRK2, EPS15, HAP1, CCDC28B, LUC7L3, CSDC2, AP2M1, FAM222B, ATXN2, KMT2A, CCNJL, AP4E1, MSN, ZCCHC24, DUSP10, NCMAP, HBS1L, HAPSTR1, B4GALNT1, BRD2, ASCL1, ANKFY1, PPP1R21, FBXO33, BCAT1, BMPR1B, CNOT6L, DPP6, CSMD1, HIPK2, TMX1, CCNJ, ARHGAP24, DTX1, FOXP1, DCX, EPC2, EMP1, NEK4, CPLX2, C11orf24, PRUNE2, CCDC43, SMIM43, BHLHE40, ARHGEF7, PODXL, BRWD1, SET, C8B, CIB2, ETV6, ATPAF1, COX5A, NOVA1, GATAD2B, IGF2R, FAM120C, DNMT3A, RNF44, CAMKK2, MBD6, CALN1, JAZF1, ATXN7L3, BDNF, GAB2, BRD1, ARL5B, CLCN5, DPY19L1, HERC3, ANKIB1, INPP4B
Column: NIHMS323367-supplement-9.xls-miRNA_target-X20
Caption: more positive siRNAs (confirmed hits); Green, genes with <2 positive siRNAs. See Supplementary Tables 2–**8**

Genes (131): ARFGEF2, GOLGA3, NANOS1, CCDC190, ARNT2, HFE, PRSS53, ROBO2, BCL11A, ZFC3H1, DUSP9, SPTSSB, CELF2, CLDN1, B4GALT5, H4C4, GRB10, AIF1L, APC, DPYSL2, CHST3, DYRK2, ECE1, KCMF1, IER2, AMOTL1, CCNE2, CCDC88A, CDK6, AGFG1, CCDC71, PTGFRN, FAAP100, CELF6, KIAA1549L, ANKLE2, SCAMP5, CSGALNACT2, ERC2, BAZ2A, SZRD1, EFNB3, NCS1, GNPDA1, LMX1A, BCL2L12, HELZ, CPEB2, PRRC2B, NFX1, ERLEC1, HYCC1, ZNF362, PRICKLE4, GRIA2, KPNA6, FAM120C, ENAH, EXOC4, LDLRAD4, DOCK2, USF2, HAS3, EPB41L1, PTPRF, FAIM2, EDEM1, SPRYD7, CDC25A, ARHGEF3, GUCD1, APAF1, CDC27, CTDSP2, IKZF4, APBB2, CREBL2, PATL1, ARID2, HSP90B1, HIVEP2, B3GAT1, CUX1, BTF3L4, BSN, FBXW7, GNG12, CCNP, NCOA3, BEND3, CCDC6, DNAAF9, CFL1, NDST1, ATF3, GIT1, FAM107B, BLMH, CAMSAP2, ARHGEF12, PAFAH2, DPH1, CNTN4, DCUN1D4, CDK5R1, TENM2, DCX, CLTC, MEF2D, CRK, PRKAG1, SF3B3, CDS1, LUZP2, ASXL2, CDIP1, BMPER, N4BP3, AP4E1, ANKS3, BACE2, FBXO33, UBE2H, ATXN10, SUCO, CCNJ, BACH2, NPHS2, EEF1A1, LNPK, CHD9
Column: NIHMS323367-supplement-9.xls-miRNA_target-X21
Caption: more positive siRNAs (confirmed hits); Green, genes with <2 positive siRNAs. See Supplementary Tables 2–**8**

Genes (126): MCMBP, C1orf21, CAMTA1, PAN3, ATG16L1, CELSR3, NSFL1C, UST, CLCF1, BAHCC1, CCND2, CNTN5, CMIP, CDKN1C, IGF2BP2, FAM135B, CLCN5, EMSY, MAF, CDH11, HMGB1, FGD1, DICER1, CYP26B1, ARFIP2, ANKRD34A, CDYL2, ELL2, NCAM1, NFASC, PROSER2, CDK19, NREP, MAN1A1, ATP2B2, HDAC4, DVL3, MARCKS, CELF2, LARP4, ARID4A, PALM2AKAP2, APLP2, CHRNA7, C5orf24, KANSL1, SLF2, FAM168B, SCAF11, BTBD10, BHLHE41, CACNA1C, NIPBL, ARL6IP1, FBXO34, CDC34, EIF4EBP1, APP, IGSF5, EVA1A, CPEB3, GOLT1A, PXT1, CNOT6L, HRH4, KIAA1755, ARID2, HOXB6, CCNK, AGO1, IFFO1, EFEMP1, CDC40, CIPC, ARL4A, MAPK1, BSDC1, IGF1R, DNAAF9, ARK2N, APAF1, GJA3, GRIN3A, ARL1, RAB4B, EPC2, ATF1, HSBP1, DDX3X, PRR3, PCED1A, ISM1, BASP1, HMOX1, E2F3, CDK9, COL2A1, BAHD1, ROCK1, KDM5C, PDE3A, FZD4, DDX5, KCNMA1, AAR2, DTNB, SLC23A2, BLOC1S2, CRTAM, MSI1, CUX2, SMIM15, ANKRD13C, ERI3, PRKCE, DZANK1, CLPTM1L, FAM131B, BIN3, DNAJA2, GET4, AP1AR, BMF, RUNX1T1, IPO9, VAPA
Column: NIHMS323367-supplement-9.xls-miRNA_target-X22
Caption: more positive siRNAs (confirmed hits); Green, genes with <2 positive siRNAs. See Supplementary Tables 2–**8**

Genes (134): SMIM3, OR2H1, DDX3Y, COIL, CAPRIN1, ARL6IP5, ARK2N, HR, SOWAHC, SH3TC2, POLR3H, CDK5R1, EPHA7, RER1, MINDY3, CYTH1, ARRDC3, CRY2, KIAA0408, MECP2, HS3ST1, ATP2B3, SMARCD1, ZNFX1, CLU, FAM53B, IHH, KIF3B, FOXI2, IVNS1ABP, ATG2B, YLPM1, MSANTD2, FKBP1A, DRP2, CDKN1A, MACIR, CMTM6, APOO, CORO1C, MFAP3L, DNAJC16, LRRC73, GALNT10, BMPR2, TMEM236, EPC2, NRDE2, BTG2, ARL5A, MTUS1, CDC42, DNAJB7, FZD5, CFL2, ARHGAP1, SRSF1, BSN, ARHGEF39, FOXD3, BCORL1, RAPGEF5, CNOT6, EFNA3, CREBZF, CABS1, AGAP2, BAZ2B, CALU, CTNND1, BCR, H3-3B, BMAL1, LMX1A, FHDC1, BTBD7, MEX3A, HNRNPA1, DSCAML1, ARL4C, LARP4, ITGA5, VEGFD, WHRN, NLGN4X, ESR1, EFR3A, ATP11A, DCP2, FBXO41, CYP4V2, NPR3, HOXB7, PGPEP1, ARNT, CARD10, GLIS3, CDKN1B, RNFT2, CLCN5, IP6K1, CNOT2, MEF2D, CPEB2, BAZ2A, XXYLT1, CELF2, HDLBP, PTPRE, CDK9, KDSR, RETREG3, NUFIP2, PDRG1, CNOT1, CADM2, DCBLD2, BTBD9, IRF2BPL, CBX7, ANKRD27, GON4L, CACNA1I, ENSA, SLC4A7, KCNC1, PABPC4, NCOA5, OSER1, CDC14B, EEFSEC, IGSF22, ENAH, ARHGAP24
Column: NIHMS323367-supplement-9.xls-miRNA_target-X23
Caption: more positive siRNAs (confirmed hits); Green, genes with <2 positive siRNAs. See Supplementary Tables 2–**8**

Paper: PMC3229641 (part 1 of 6)
